Paper: PMC6825154
Source: Rummagene, which extracts columns of genes from supplementary tables. Genes are given as human symbols even where the study used another organism, and not in the table's order.

Column: 41598_2019_52436_MOESM1_ESM.docx-3-Gene
Caption: raw data with a mean depth of 159.28 folds for the target regions (Table **S1**)  Supplement information
Genes (13): SLC25A5, KIR2DL1, MUC6, FLG, MAML3, ZNF626, DNAH6, FAM149B1, ZNF141, CEP162, RBMXL3, TBXAS1, ULK4
